Paper: PMC2556873
Source: Rummagene, which extracts columns of genes from supplementary tables. Genes are given as human symbols even where the study used another organism, and not in the table's order.

Column: v1.xml-TABLE_2-Human_orthologs
Genes (29): ADAM18 ADAM32 ADAM9 AGPAT5 ANGPT2 AP3M2 CKAP2 DKK4 FGFR1 GOLGA7 HTRA4 IDO1 IKBKB MCPH1 MRPS31 NSD3 PLAT PLEKHA2 POLB SFRP1 SLC20A2 SLC25A15 TACC1 THSD1 TM2D2 VDAC3 VPS36 XKR5 ZMAT4
